Paper: PMC11100944
Gene lists read by software from the paper's tables and supplementary files (Rummagene). Names were converted to human gene symbols, whatever the organism studied; row order is not kept.

Column: nihpp-2024.05.06.24306379v1.nxml-Table_2-Gene
Genes (9): CYP2C19, CYP2C9, CYP2D6, CYP3A5, CYP4F2, DPYD, SLCO1B1, TPMT, VKORC1

Column: media-2.xlsx-All_Gene-Disease_Pairs-Gene
Genes (195): AARS2, ABCA1, ABCC6, ABCG5, ABCG8, ACTA1, ACTA2, ACTC1, ACTN2, ACVRL1, AGL, ALMS1, ALPK3, ANGPTL3, APOA1, APOA5, APOB, APOC2, APOC3, BAG3, BMPR2, BRAF, C1QBP, CACNA1C, CALM1, CALM2, CALM3, CASQ2, CBL, CBS, CETP, CNBP, COL1A1, COL1A2, COL3A1, COL4A1, COL5A1, COL5A2, COQ2, COQ8B, CREB3L3, CSRP3, CUL3, CYP17A1, CYP27A1, DES, DMD, DMPK, DOLK, DSC2, DSG2, DSP, EIF2AK4, ELN, EMD, ENG, FBN1, FBN2, FGA, FGB, FGG, FHL1, FHOD3, FKBP14, FKRP, FKTN, FLAD1, FLNA, FLNC, FXN, GAA, GDF2, GJA5, GLA, GPIHBP1, GSN, HCN4, HRAS, HSD11B2, JPH2, JUP, KCNA5, KCNH2, KCNJ2, KCNJ5, KCNK3, KCNQ1, KDR, KLHL24, KLHL3, KRAS, LAMA2, LAMP2, LCAT, LDB3, LDLR, LDLRAP1, LIPA, LIPC, LMF1, LMNA, LOX, LPL, LZTR1, MAP2K1, MAP2K2, MED12, MFAP5, MGME1, MT-ATP6, MT-CO1, MT-CO2, MT-CYB, MT-ND1, MT-ND4, MT-ND5, MTFMT, MTHFR, MTTP, MYBPC3, MYH11, MYH6, MYH7, MYL2, MYL3, MYL4, MYLK, MYOT, MYPN, NEXN, NF1, NOTCH1, NR3C1, NRAS, PCSK9, PDE3A, PKP2, PLN, PLOD1, PNPLA2, PPARG, PPP1CB, PRKAG2, PRKAR1A, PRKG1, PROC, PROS1, PTPN11, RAF1, RBM20, RIT1, RRAS2, RYR2, SAR1B, SCN5A, SCNN1B, SCNN1G, SDHA, SERPINC1, SGCD, SHOC2, SKI, SLC22A5, SLC25A4, SLC2A10, SMAD2, SMAD3, SMAD4, SMAD9, SOS1, SOS2, SURF1, TAFAZZIN, TBX4, TBX5, TECRL, TGFB2, TGFB3, TGFBR1, TGFBR2, TMEM43, TNNC1, TNNI3, TNNI3K, TNNT2, TOR1AIP1, TPM1, TRDN, TRPM4, TSFM, TTN, TTR, VCL, WNK1, YARS2

Column: media-2.xlsx-Evidence_for_Curations-Gene
Genes (53): ABCA1, ACTN2, ANGPTL3, APOA1, APOA5, APOC3, COL1A2, COQ2, COQ8B, CREB3L3, CSRP3, CYP17A1, DOLK, EIF2AK4, EMD, FGA, FHOD3, FKBP14, FLAD1, GJA5, GSN, HCN4, JPH2, KCNJ2, KCNJ5, KCNQ1, KLHL24, LCAT, LDB3, LDLRAP1, MGME1, MT-CO1, MT-CO2, MT-CYB, MYL4, MYOT, MYPN, NEXN, NOTCH1, PDE3A, PPARG, PRKAG2, SAR1B, SCNN1B, SDHA, SMAD2, TGFB3, TNNI3K, TOR1AIP1, TRPM4, TSFM, WNK1, YARS2

Column: media-3.xlsx-CVD_Gene_Panel_Variants-Gene
Genes (42): ABCA1, ACTC1, APOB, BAG3, CACNA1C, CBL, CETP, COL1A2, COL3A1, COL5A1, CREB3L3, DMD, DSG2, DSP, ELN, FBN1, FBN2, FGA, FGB, FGG, KCNH2, KCNQ1, KLHL3, LDLR, LOX, LZTR1, MYBPC3, MYH6, MYH7, MYL2, NEXN, NF1, NOTCH1, PKP2, PROC, PROS1, RYR2, SERPINC1, SMAD9, TGFBR1, TTN, TTR
